Paper: PMC3411490
Gene lists read by software from the paper's tables and supplementary files (Rummagene). Names were converted to human gene symbols, whatever the organism studied; row order is not kept.

Column: 2042-6410-3-13.nxml--Nearby_gene
Genes (11): ADAMTS9, CPEB4, GRB14, HOXC13, LY86, LYPLAL1, MSRA, NFE2L3, RSPO3, TFAP2B, VEGFA
